Paper: PMC7372097
Gene lists read by software from the paper's tables and supplementary files (Rummagene). Names were converted to human gene symbols, whatever the organism studied; row order is not kept.

Column: v1.xml-Table_2-Unnamed_0
Genes (14): KMT2D, CDKN2A, HRAS, NOTCH1, ARID2, FAT1, PTEN, AJUBA, FBXW7, TP53, PIK3CA, HLA-B, NSD1, CASP8
